Paper: PMC11846948
Gene lists read by software from the paper's tables and supplementary files (Rummagene). Names were converted to human gene symbols, whatever the organism studied; row order is not kept.

Column: 41598_2025_91264_MOESM5_ESM.xlsx-DKD-Disgenet
Genes (521): REN GRK2 ARRB1 NAV3 DCTN4 SERPINE1 CASP9 ABCC8 SREBF1 FTO TIMP3 CD44 GHR CCL20 DRG1 LRP2 KCNQ1 DNM1L EGF SQSTM1 APLN DCN GLP1R IGF2 HDAC2 ICAM1 PTAFR FOXC1 BSG CREB1 MMP9 CDC42 RAC1 GAS6 KCNH7 GHRL DAPK2 CASP12 CNDP1 SORBS1 B2M RNF19A PROS1 MOK PTPA C5 CCL5 KNG1 SUMO4 DUSP1 PON1 CST3 GREM1 CETP CARS1 EPHX2 CFL1 GJA1 EP300 FABP4 CCR5 HPSE GABPA ACVR1 AHSA1 TLR2 NOX5 OPTN SOD1 TRIP10 KLF6 SLC52A1 FN1 LRG1 THG1L PES1 C5AR1 NPPB IFNG RENBP GLO1 SNRNP70 CHPT1 GSTP1 IL1A FRMD3 VCAM1 GPR158 PTH AXL HNF1B MDK MMP10 PRKCB CYP11B2 IL33 PRMT1 LPL SHBG UCP1 STAT1 EPAS1 SOAT1 RPS19 PRKAA1 HAVCR1 CD38 IL17B XDH ADAM17 BMP7 TXNIP CXCR4 STAT3 HNF1A PLEKHO1 SMAD3 UMOD ERBB4 SMN1 NOS2 SGK1 APOL1 DGKA AGTR2 NFE2L2 SLC33A1 DGKH TSPYL2 SDC2 TBX1 ABCA1 LAMB2 PTGS2 EDN1 ATM NPHS2 CASP3 PIK3CD CASP8 TSC22D1 LOXL2 PAQR3 XYLT2 ANGPTL2 SMN2 ERRFI1 GRN PRKAB1 MMRN1 APEX1 TF HGF BECN1 GFPT1 NSA2 MIOX CASP7 LRP6 CYBA VDAC1 MAPK1 APOA4 HSPG2 INSR UCP2 ELMO1 AZIN1 GTF2H1 BDNF SASH1 TRIB3 MRTFA SEMA3A MPO CNR1 G6PD AGT LCN2 AGTR1 SOD2 CNDP2 WNK1 ROCK2 PKM STK11 NTRK2 ADIPOR1 APOA1 APLNR HTR2A CAT HSPA5 COL1A1 GRAP2 MFN2 ADIPOR2 ALB DKK1 TGFBR2 GCG SNAI1 XPR1 SERPINF1 PIK3CA PROC SOCS2 NOS1 YY1 TALDO1 NOTCH1 IL1RN PTEN CHN2 NOX4 CTSB KL TXN SMAD6 LPAR3 CDKN1A NDUFS3 ULK1 TREM1 CDKN1B RAPGEF5 SMAD1 MAPK14 XYLT1 TP53 NLRP3 CLU NR1I2 MAPK8 CCHCR1 HFE PPARA LIMK2 KEAP1 GSK3B SLC2A2 PRKAA2 RELA VPS51 RBP4 ALPK1 GORASP1 VEGFC BMP2 AVP TGFA SELP XBP1 HIF1A MME BCR EDNRA MMP3 CRP HP MEFV DDAH1 EBI3 HLA-DRB1 TINAG MYCN GH1 RRAS GSTT1 PDE3A NR1H4 ORAI1 NUP62 HNF4A BCL2 HDAC4 UTRN NQO1 SYVN1 SLC12A3 GRK3 MBL2 TBC1D31 NOD2 C3 ROS1 IL6 KLF15 APOC3 PLAU GSR CCR2 INS HEBP1 TIMP2 HYOU1 ACE2 NRK LIN28A VIM TGFBI IL17A CAV1 SLC5A1 NOS3 GUCY1A1 AIMP2 CAPN10 COL4A1 FABP1 SMAD2 TGFB1 CTNNB1 IL10 PTK2B CXCL9 SEMA6A CXCL8 CUBN BEST1 KLK1 VDR PLG VWF THBS1 TGIF1 SOCS1 ACTN4 ACE IRS2 NR3C2 ENG MTOR BMP4 PPARGC1A MAP3K5 MLXIPL LPAR1 NPY DPP4 TNF GSTM1 HHIP CCN2 NPHS1 CCNE1 VDAC2 GSTK1 ATP5F1B NLRC5 LRPAP1 SLC5A2 BRD4 PRKCA ENPP1 IL5 ADM UTS2R F2R TNFRSF11B SFI1 FGF21 KDR PARP1 HMGA2 EGR1 CYP19A1 CYP4B1 DDOST POSTN TCF7L2 S100A8 CCR1 GRK6 RNF185 PNPLA2 ANGPTL4 F10 SLBP CD2AP ENOX1 TIMP1 AKT1 HAS2 CPT2 RMC1 SLCO6A1 AOC3 ADORA1 NAT2 ACACB TRPC6 ISYNA1 ADIPOQ VASH1 F5 ZNF410 ITPR1 TKT CXCL16 JAK1 CPT1A PHLPP1 PRKCE SPHK1 PTPN11 HSPB1 ELAVL2 KLF2 ZGLP1 TRPC1 AGER SPARC NRG4 F2RL1 MYH9 MAP3K7 RARRES2 BGN ACVRL1 FGF1 CD36 PPIA CD68 ACTB TUG1 SLC30A8 MTHFR PTX3 POLDIP2 GRK4 PIK3CG ANGPT2 ESR1 AKR1B1 EPO SIRT1 HDAC5 VEGFA IGF1R ATP6AP2 IQGAP1 CDKN2A SELENBP1 KHDRBS1 IRS1 ZEB2 NFAT5 SLC2A1 CALD1 ALOX12 MAPK3 MMP2 SYK STAT5B PAX2 IGF1 UTS2 HLA-DQA1 AZU1 TYRO3 STAM2 HES1 GDF15 ENTPD1 DECR1 CRMP1 NOX1 EHMT1 JAK2 INPPL1 ST3GAL4 SMAD7 KLF4 FGF2 EGFR IL1B PPARG APOE VTN NFKB1 KDM6A CD59 PDGFA MLLT3 ZEB1 FOXO1 HMOX1 HMGB1 FAS FGF23 LARGE1 CRK LGALS3 TNFAIP1 TNFRSF1B NR2C2 LEPR WFS1 LIPC POTEF GPBAR1 FGF13 PIK3CB SPP1 STAT5A NPPA IL20 MCAM ABCC11 OR10A4 TLR4 IL18 HDLBP DENR CCL2 TNFRSF1A DNMT1 PTHLH SYT1 IL4

Column: 41598_2025_91264_MOESM5_ESM.xlsx-DKD-Genecards
Genes (424): FAS APOA4 ITLN1 IGF2BP2 HSD11B2 NFKB1 JUN TG IL1RN BGLAP GYS1 HLA-DPB1 CFH IL18 TUG1 TPO ANGPTL4 NOS3 CDKN2A LTA MAPK14 CYBA BMP6 GPT MAPK8 IGF2 F2 BMP2 SERPINA1 TFR2 CAV1 AHSG RFX6 SPP1 WRN HMGCR AVPR2 WT1 IRS1 LCAT IL2 PEA15 IGFBP1 UCP2 GGT1 SMAD3 APOC3 CCN2 GHR VCAM1 CNDP1 MMP9 ATM FGA GHRL CD79A PLAGL1 SUMO4 BDNF EGF CD40 PPARA CD151 APRT SLC19A2 APOA2 VDR LRP2 ACP1 CD2AP SLC30A9 TGFB1 COL4A3 COL4A5 CRP AKT1 CLU PKD1 TTR PF4 CNR1 MEFV ELMO1 SERPINE1 COQ8B ICAM1 GNAS SPINK1 HAMP HIF1A MIF TCF7L2 MTOR MTHFR ADRB2 APOA5 AIRE STAT3 C12orf43 NGF MT-CO1 TNF INS-IGF2 CCR5 CAT HSPA1A HBA1 CEP290 CXCL12 ISL1 HLA-B IRS2 ADRB3 FGF23 EPO PDGFB MFN2 NR3C2 ALB ALDH2 ENPP1 SIRT1 SOD3 NPY BLK MGAM SH2B3 CD36 PTPN22 SLC41A1 AOC3 ADIPOR2 ANGPTL8 SELE AGTR1 NPHP4 HSPA4 SERPINB7 MLKL SERPINC1 AQP2 GPX3 THBS1 AVP LCN2 HNF4A PON1 TIMP3 CYP11B2 TAP2 HGF AKR1B1 FGF2 CCL2 IGFBP2 TLR4 PGF SELL LPL ANGPT2 JAZF1 CASR NR3C1 CEL ZFP57 SLC2A1 CDC123 SOD1 MMP2 TNFRSF1B PIK3CA ADM PDX1 THBD NAMPT AGER CDKAL1 MAPK1 COG2 IL2RA CALCA NPHS2 FABP2 IER3IP1 LMX1B PTF1A TH UCP1 PRKCB KCNJ11 FNDC5 PAX4 IL10 SLC5A2 KDR CFTR VWF F3 SEC61A1 ACTN4 LEPR CXCL10 HHEX NEUROD1 SORD MPO CLEC16A GIPR MLXIPL CD40LG COL4A1 APPL1 GH1 SHBG GSTM1 TNFRSF11B CCR6 GFPT1 AKT2 ADIPOR1 MBL2 CTLA4 HMGB1 PRKAA2 NLRP3 FLT1 IFNG GC ADAMTS9 MTNR1B TNFSF11 CISD2 HFE HSPD1 TNFRSF1A APOL1 GPX1 G6PC2 REN FGB SREBF1 INS HLA-A PIK3CG TFRC CETP FOXC2 XPNPEP3 DPP4 TSPAN8 RAC1 KLF11 CYP27B1 SST NPPB FOXA2 RARRES2 GCK MYH9 VEGFA FOXP3 KAT6B RETN ACACB C3 GLP1R MOK PON2 GAD2 CRYAA CST3 FTO IGFBP3 FGF21 NOS1 FABP4 CYP3A4 NOS2 B2M ST3GAL4 IL6 RBP4 EDN1 SOCS1 CDKN1C ICA1 PIK3R1 NEUROG3 BBS1 GCKR FOXO1 GPD2 SERPINA3 IL1B KL KCNQ1 PTPN3 CCL5 FABP1 MTTP CTNNB1 UTS2 ACE ESR1 NOTCH2 PCSK1 POMC MAFB IGF1 KCNJ5 MICA TIMP1 PTGS2 ABCC8 APOE SELP STAT1 CASP3 GIP CYP19A1 POLR1C PTPRN2 SAA1 HLA-DQA1 PARP1 F5 LRP5 ADIPOQ PKHD1 COL4A4 IL17A NFE2L2 SLC12A1 HLA-DRB1 ACE2 KNG1 LEP NAGLU SPRY2 GSTT1 SERPINF1 NPPA EIF2AK3 IL6R IGF1R SLC12A3 PCBD1 HNF1A ABCA1 TF FBN1 CXCL8 MIA3 WFS1 INF2 UMOD HLA-DQB1 ITPR3 UCP3 CDKN2B GAD1 SLC30A8 PTPN1 LMNA PTEN AGTR2 HNF1B YIPF5 ALMS1 PTPRN APOA1 GSK3B LPA NPHS1 IL4 CAPN10 CPE MME AGT PLA2G7 PLA2R1 TAP1 FN1 MC4R GAPDH SGK1 PPARG MT-ND4 PPARGC1A SERPINA12 MAFA HMOX1 AR IAPP GATA6 DNAJC3 GCG APLN PAPPA SOCS3 AMBP TXNIP GLIS3 PRL SOD2 HP INSR CP CLCNKB SLC2A2 PPARD MT-ND1 LIPC PNPLA2 TP53 MEN1 CAMK1D PLAT GNB3 IFIH1 APOB SLC2A4 FOS G6PC1

Column: 41598_2025_91264_MOESM5_ESM.xlsx-DKD-OMIM
Genes (88): PTPN22 WFS1 HFE EPO FOXC2 SLC2A2 MIA3 NUDT10 AVP ATP5MK CEL ZFP57 CFHR5 LIPC HNF4A CD151 ANKRD23 COL4A1 TCF7L2 IAPP TAGAP DYRK1B MAFA IER3IP1 DUT IL2RA DNAJC3 LMNA HMGA1 IL1RN AVPR2 XPNPEP3 MTNR1B YIPF5 RETN HNF1B CCR5 PTF1A PAX4 AKT2 SPINK1 NEUROD1 HGF INSR IRS2 ITPR3 RFX6 KLF11 PPARG ABCC8 TP53INP2 CTLA4 IGF2BP2 TBC1D4 GPD2 COL4A2 BLK SUMO4 HBB APOA1 GLIS3 SLC41A1 ACE VEGFA SOD2 TCF4 INS IL6 SELE LIPH UCP3 KCNJ11 FOXP3 MAPK8IP1 PON1 PDX1 GCK IFIH1 PEA15 APPL1 IRS1 AQP2 HNF1A CAPN10 HLA-DQA1 ENPP1 SPRY2 SLC30A8

Column: 41598_2025_91264_MOESM5_ESM.xlsx-DKD-DN_target
Genes (756): INSR FOXC1 SERPINA1 PTEN ABCC11 TNFRSF11B IL5 BECN1 TAP1 GPD2 ENPP1 GRK2 CHPT1 TRPC6 IGF2 YY1 IGFBP3 HAMP CD59 MMP9 IL1RN BMP2 CCN2 GRN CP CFL1 HBA1 AHSG COL1A1 NFKB1 VDAC1 TBC1D4 SMN1 CCHCR1 CCR6 GSTP1 GREM1 ACE CTLA4 KLK1 SLC2A1 BMP7 ELAVL2 BMP4 AGER NR3C1 RETN DGKH ADORA1 PHLPP1 PRKCE GAD1 POLR1C GNAS SREBF1 UCP1 SELENBP1 IL6 IL33 C3 ABCC8 FGF13 ICA1 PRKCA SOCS2 AQP2 F3 BEST1 ROS1 NEUROG3 PIK3CA CASR LCAT ATP6AP2 CYP27B1 TALDO1 PLEKHO1 PROS1 ISL1 BLK HMGCR PIK3CD DRG1 MTNR1B HDAC4 NLRC5 CCR1 SLC2A2 CASP9 UTS2 INF2 MMP2 GH1 CNR1 STAT3 ULK1 ADIPOQ RNF185 CAT SIRT1 NPHS1 CTSB SLC33A1 HAVCR1 DCTN4 CAV1 PRKAB1 EGF DGKA ZNF410 TPO TGFB1 PIK3CG COL4A2 HMGA2 DNMT1 CFH CDKN2A HLA-DQB1 SLC5A1 HDLBP MT-ND4 APOC3 VEGFC PES1 C12orf43 IL1A VIM NPPB CLU RMC1 NOX1 CCL2 HMOX1 FN1 GRK6 FBN1 SUMO4 AGTR1 LMX1B NOTCH1 TGFBI IL20 HP GLP1R CASP12 ACTB APOL1 KCNH7 ANKRD23 CCNE1 BGN NR1I2 ENG CYBA ZEB1 CD68 CYP3A4 CASP7 SELP NOTCH2 CALD1 HSPA1A ADM NEUROD1 RFX6 GJA1 MAPK1 TIMP1 C5 TF NPHS2 AGTR2 TRPC1 RPS19 CDC42 MIOX SLCO6A1 FOXO1 AKT2 PF4 DCN RELA KLF6 WNK1 HBB NOX4 ADRB2 AIRE CPT2 IL2RA GPT APOA5 FNDC5 DENR LRPAP1 MT-ND1 CPE TIMP2 TCF7L2 STK11 PTPN11 VPS51 MAFA ADRB3 TSPAN8 NOD2 TLR2 MIA3 LPAR3 CALCA GGT1 NGF MAPK8 IL6R SASH1 MMRN1 KAT6B MOK FABP1 ADIPOR2 MAPK8IP1 ABCA1 OPTN PTPN3 PPARGC1A CD2AP LRP6 APPL1 MTOR COL4A1 GIP SORD BCR S100A8 CYP4B1 APRT UTS2R LIPH NUP62 CST3 NFE2L2 AKT1 LOXL2 KCNJ5 HSPA5 PLA2R1 PON2 TNFSF11 PON1 GDF15 ROCK2 GPR158 CETP SERPINF1 GSR CXCR4 CLEC16A RRAS MLKL SOAT1 NRG4 KLF2 APEX1 AOC3 AZU1 TIMP3 PTPRN NOS3 NR2C2 ACACB DAPK2 XPNPEP3 FGF2 LAMB2 GFPT1 LIPC FOXC2 CD38 CCL5 KHDRBS1 PEA15 NSA2 HDAC5 PPIA HAS2 SEMA3A CHN2 CAPN10 HPSE CARS1 ALB IRS2 GABPA ESR1 CRYAA THBD AZIN1 BCL2 ALPK1 HHEX JUN KLF15 MLXIPL GTF2H1 SMAD2 MC4R RENBP GSK3B IL17B PKD1 KL LEP MAP3K5 SPRY2 CRK DUSP1 PPARG CD44 TNFRSF1B PTPRN2 IGFBP2 UCP3 PRKAA2 HNF4A PTX3 GPX3 ACE2 ATP5MK KCNJ11 NOS1 CNDP2 G6PC2 HHIP G6PC1 HMGB1 PPARA PAX4 ACVRL1 CYP11B2 LEPR GSTT1 ACP1 AR IFNG GRAP2 ANGPTL4 EBI3 IL2 GRK3 TYRO3 TUG1 FABP2 DYRK1B SH2B3 FTO TRIP10 TAP2 AKR1B1 MDK CEL SERPINE1 HSD11B2 AIMP2 PTH MCAM SGK1 APOA2 KDR IAPP F10 VASH1 PAX2 CD40LG APOB JAZF1 SERPINA12 ACTN4 AHSA1 IGFBP1 NOS2 LTA ALOX12 CEP290 TBC1D31 KLF4 PRMT1 HSPD1 MMP10 ACVR1 PTHLH ZFP57 ENOX1 INPPL1 APLNR CXCL9 PTPA CASP8 CFHR5 TH GHRL TLR4 ZEB2 PTPN22 PLAT REN GORASP1 SYK TXN INS-IGF2 NOX5 PPARD TSC22D1 SLBP PGF CD36 B2M C5AR1 SNRNP70 ISYNA1 GC NAGLU POMC GCK EGR1 HES1 BSG PNPLA2 LARGE1 GPBAR1 SOD1 HLA-DQA1 DKK1 SMAD3 HSPG2 SPP1 GCKR HLA-A TGFBR2 GLIS3 ANGPTL2 NLRP3 HIF1A PRKAA1 HSPB1 PTK2B RAPGEF5 CFTR GSTK1 PIK3R1 DDOST SMN2 PLAU LPAR1 CDKN2B SMAD1 FOXP3 SLC12A3 LGALS3 ALDH2 TP53 CXCL8 CXCL10 GAS6 SLC30A8 PDX1 POSTN VDR HTR2A SPINK1 BBS1 FGA HDAC2 FOXA2 DNM1L NPPA PTAFR IER3IP1 GPX1 TG ANGPT2 CPT1A MEFV LIMK2 SOCS1 FAS VTN BRD4 STAM2 SERPINA3 AXL GAPDH SHBG PDGFA NAV3 UCP2 KEAP1 MGAM TNF MMP3 NTRK2 DNAJC3 EPO XYLT1 SLC19A2 LRP5 CYP19A1 TRIB3 VCAM1 ERBB4 GAD2 COL4A5 CNDP1 APLN SYVN1 XPR1 COG2 FRMD3 MYH9 PAQR3 CD79A YIPF5 SFI1 SLC5A2 ADAMTS9 ITLN1 EDNRA CDKN1C CDKN1A TREM1 CASP3 MT-CO1 ITPR1 KDM6A ALMS1 ARRB1 EGFR NAMPT IL17A TINAG ADIPOR1 TFRC SELE TTR BMP6 GATA6 ICAM1 SST ZGLP1 ATM GHR COL4A4 DDAH1 SELL VWF FGF1 F2RL1 LPA TP53INP2 BGLAP NQO1 UMOD STAT1 TKT IGF2BP2 CREB1 SLC30A9 SERPINC1 F5 PTPN1 HFE TNFRSF1A HLA-DRB1 IL1B SDC2 UTRN XDH MFN2 PTGS2 APOA4 RARRES2 ITPR3 PAPPA JAK2 NAT2 KNG1 CLCNKB PIK3CB NR3C2 FABP4 CUBN EDN1 ATP5F1B CDKN1B LMNA POTEF MICA FGF23 IL10 HNF1B GLO1 MAPK14 NUDT10 WFS1 BDNF SPHK1 TNFAIP1 SLC41A1 IFIH1 LCN2 IRS1 SEC61A1 MYCN GRK4 PLG PDE3A THG1L PCSK1 ADAM17 CRP ENTPD1 CISD2 EPAS1 SEMA6A PRKCB APOE TXNIP SMAD6 MAPK3 APOA1 DECR1 FGB TCF4 SQSTM1 ELMO1 HYOU1 PTF1A THBS1 AVP VDAC2 LRG1 NRK AVPR2 IGF1R CDKAL1 HEBP1 STAT5B AMBP GUCY1A1 SLC2A4 EPHX2 FLT1 EP300 F2R IQGAP1 DUT FGF21 CAMK1D HMGA1 CCR2 PROC HLA-B STAT5A CXCL16 FOS CTNNB1 CD151 DPP4 RNF19A IGF1 GSTM1 GYS1 ANGPTL8 TGFA PDGFB SLC12A1 HSPA4 LIN28A NFAT5 PCBD1 PRL MAP3K7 KLF11 COQ8B JAK1 SMAD7 MIF VEGFA TBX1 SOD2 CXCL12 MTTP XBP1 OR10A4 PKM HLA-DPB1 TSPYL2 SORBS1 SYT1 SERPINB7 MAFB IL4 PLAGL1 NDUFS3 TGIF1 SPARC TFR2 MRTFA AGT F2 MEN1 NPY INS WRN ST3GAL4 SNAI1 NPHP4 NR1H4 COL4A3 G6PD TAGAP EHMT1 HGF CCR5 SAA1 GCG ORAI1 XYLT2 LPL MME GNB3 MBL2 MTHFR CDC123 SLC52A1 WT1 MPO RBP4 ERRFI1 RAC1 GIPR SOCS3 PARP1 IL18 PKHD1 PLA2G7 EIF2AK3 CRMP1 CCL20 HNF1A LRP2 POLDIP2 CD40 MLLT3 SOD3 KCNQ1

Column: 41598_2025_91264_MOESM5_ESM.xlsx-HKC-AKR1B1
Genes (609): PLK4 HRH4 PPARA IGF1R DRD1 EGLN1 FNTA CTSG DNMT1 OPRK1 FADS1 MAP2K1 SYK S1PR1 KMO APEX1 IDH1 CPT2 HDAC8 GRM4 AVPR2 GABBR1 WEE1 PRKCZ EZH1 TRPV1 RORA SLC6A1 HDAC10 BCL2L1 DHFR CA12 EHMT1 GRK1 MAP3K5 TOP2A ROCK1 HSD17B1 MAPK10 BCL2 MMP8 IARS1 ALK TYMS TERT HTT KDM5A GAA PKN1 LCK ST6GAL1 GSK3A ADK PARP1 SRD5A2 ITGB5 ACE CYP17A1 CA7 SIRT2 BACE1 FHIT CDK6 CFD PTPN6 PLA2G2A PLA2G4B MYLK CCR3 PLA2G1B CBFB MTAP PDE2A CCNB3 KDM5C CES2 ADRA2A SAE1 CYP2A6 CASP3 SRM GCGR AKR1C2 CARM1 NAAA PSEN2 RPA1 CASP7 RXRB P2RX3 CDK1 FLT1 TSPO SI DNMT3B GLRA1 SREBF2 PDCD4 KCNH2 DAO HDAC2 TACR3 POLA1 KDM4E PTGER4 RARA EGLN3 CSNK2A2 PRKCH MAP3K8 CSNK2A1 RXRG MMP2 NR3C2 RORC DRD4 PDE4A HTR7 CCKBR CAD INSR HTR2A CDC25B FABP1 TYR EBP KIF11 DHODH SLC6A4 KDM4D ALDH2 SMYD2 EPHX1 PDE6D SQLE GSR PAK1 PDE7B LTA4H NEK6 VCP TBXA2R ACE2 CCR1 DUSP3 NR1H3 CA1 ADRA1B GPR55 EDNRA PRKDC GCG OGT CCR9 ADRB3 THRB MDM2 EGFR PPP1CC CDK5R1 CXCR1 CASP1 FDFT1 AURKB MTOR CSNK1D LRRK2 GBA1 TNKS SLC16A1 CES1 GRM2 CHRM5 HTR2B CFTR OPRD1 NLRP3 ESRRG RORB PTGDR SLC22A12 HSPA1A PIK3R1 HTR2C F3 OPRM1 RET DPP4 HSPA5 MGLL NOS2 ITGB7 BCAT2 ESR2 IKBKB CNR2 PTGER1 AADAT GPR18 FFAR1 FABP4 CHRM3 ADA KCNA5 STS PTGFR ADAMTS5 SERPINA6 NQO1 TTR TYRO3 ADORA3 PLG GART SIGMAR1 NQO2 DGAT1 PIK3CA GABRB3 CTSS OXER1 ENPP2 GLUL PRKCI RIPK2 RNPEP NPC1L1 IMPDH2 THRA FAAH FLT3 LTB4R MAOB SOAT1 ERBB2 ADRA2B NEK2 NTRK2 PIM1 CA5B ADRA1D AGTR2 GCK PNMT PIK3CG PTGS2 LYPLA2 SLC10A2 SLC22A6 PTPRC ADAMTS4 SETDB1 PIP4K2C ITK CCR2 DAPK1 SPHK1 CHRNA4 QDPR FKBP1A PIM2 CYP1B1 RBP4 LYPLA1 CTRB1 RARG C1R CA2 FABP5 PRMT1 TBXAS1 CHRM1 GABRA2 CTSD PLK1 P2RY6 PPARG LIPE HTR1A GABBR2 SLC18A3 SLC8A1 SLC6A2 PTK2 CYP1A2 GRIK2 POLB PDK1 AMPD2 METAP1 SLC28A2 ANPEP MMP3 MMP14 KMT2A ALOX5AP NR1I3 CDC25A EPAS1 VDR CDA TRPM8 HSP90AB1 MAP2K7 ADRA2C GRK2 HSD17B3 SRC CD38 PDE4B MAPT CXCR2 PGR PDE5A KDM5B CASP8 PDPK1 SETD2 S1PR4 WNT3A NR1I2 HNF4A DUT P2RX7 ALPL HEXA CYP51A1 F9 CCNE2 KDM4A PAM CPA1 PRKACA G6PD CYP26B1 CA13 CACNA2D1 F2 HTR4 CXCL8 PTGIS CDC45 SMS PTPN22 PYGB CAMK2B MMP13 LDHB GRM5 PIK3CD BMP1 ITGB1 PPM1B CTSA FYN SUV39H1 PTPRG CBR1 PLA2G6 ACP1 ERN1 PTGS1 LIPC NAE1 HEXB SGK1 AR PREP GABRA3 PPP1CA ABCG2 DRD2 ECE1 GPBAR1 GGH SSTR5 F10 HSPA8 AKR1C4 HMGCR HDAC1 MAPK8 FGFR1 IMPDH1 QPCT GIPR LDHA S1PR5 TLR9 PTPRS CA9 ADRA1A PARG CA14 AMPD1 INMT GABRA1 KDM7A MET AGTR1 CHRM2 FABP3 PTGER2 APP CPA3 DYRK1A HRH1 CHRNA7 HRH3 FUCA1 DOT1L RPS6KA3 PPARD LIPG PTGES HDAC6 DRD3 PTPN2 ADORA2B CASR SPHK2 GLO1 PRKCD NR1H4 NOX4 PNP SLC29A1 BRS3 ADRB1 PTGIR RXRA FOLH1 ADORA2A CTSB AMY1A ABCC1 PIK3C2B MGAM EZH2 CYP26A1 MMP9 KCNJ1 JAK3 NUAK1 MAPK3 CA6 PDE7A GRK6 MKNK2 NMUR2 DHCR7 PFKFB3 USP13 EDNRB S1PR3 SGPL1 CNR1 TK2 MME TRPA1 BRD4 PYGL JAK2 AURKA ESRRA PTGDR2 RPS6KB1 ACHE KCNJ11 CA5A RARB CPT1B GLP1R AMD1 BCHE PRCP FFAR4 HSD11B2 PDE10A ITGAV HTR3A KDR SETD7 PTPN1 NOTUM ADORA1 GPR35 NTRK1 FBP1 MPG AKT1 CCNE1 IL6ST FABP2 HSD17B2 MAPK1 TOP1 AKR1C1 PTPRF MAPKAPK2 ALOX5 P2RY11 EP300 HTR6 PTGES2 DRD5 KDM6B ALOX12 PRMT7 PIM3 CMA1 PDGFRB HTR1E CCND1 ESR1 GRB2 GRIK1 CDK2 EPHB4 HCAR2 SHBG SLC6A3 EHMT2 JAK1 XDH S1PR2 P2RY1 SCD PLA2G4A AXL P2RY4 CD81 PDE4D MMP12 CDK4 RARS1 P2RY12 CYP19A1 GSTK1 ITGA2B CDK9 MAOA ROCK2 SLC5A2 AHR P2RY2 PTPN11 PYGM TNKS2 PIK3CB TK1 TLR4 KDM4C MPO ALOX15 CTSK MAPK14 AKR1C3 PTGER3 AKR1A1 NR0B2 TP53 ACLY ABAT HAO1 KDM2B HDAC3 PPIA USP10 PGGT1B AMPD3 PHF8 CYP2C19 EPHX2 UGT2B7 CAMK2D REN STAT3 IL2 CRHR1 AKR1B10 SRD5A1 KDM2A AHCY MMP1 TACR2 GAPDH NR1H2 GSK3B MCL1 CTSH ADRB2 CA4 CHEK1 UBLCP1 TNF NR3C1 ITGAL IDO1 OGA IL6 HSD11B1 CYP2C9 CDK5 ABCB1 ARG1 CA3 TYK2 CTNNB1

Column: 41598_2025_91264_MOESM5_ESM.xlsx-DKD-HKC-DN-HKC
Genes (133): NR1H4 NOS2 MMP3 MTOR PTPN22 ADRB3 BCL2 PTPN1 PTGS2 CPT2 CASP8 EPHX2 CNR1 MMP2 CCR1 PPARD JAK1 ACP1 SYK KCNJ11 EP300 CASR ADORA1 MAPK8 GRK6 TNF DNMT1 AKT1 ACE2 ESR1 GRK2 CASP7 CCNE1 AVPR2 BRD4 TTR RBP4 HSD11B2 ADRB2 GSK3B TLR4 MMP9 CCR2 FABP2 PPARG ROCK2 AGTR1 PRMT1 CASP3 APEX1 SOAT1 PIK3CG ALOX12 SGK1 DUT NLRP3 CTNNB1 PIK3CD FABP4 MME GCK GLP1R PIK3CA HNF4A GLO1 NR3C1 EPAS1 NR1I2 CYP19A1 STAT3 HSPA1A LIPC SPHK1 MAPK1 NQO1 CTSB MAPK14 PLG SLC5A2 PARP1 FLT1 CXCL8 AR XDH GSTK1 PPIA MGAM IGF1R GPBAR1 INSR G6PD DPP4 PIK3CB NTRK2 ALDH2 HSPA5 KDR EGFR PPARA IL6 VDR HMGCR EHMT1 GIPR HTR2A TP53 SHBG AGTR2 F3 AXL GCG MPO AKR1B1 TYRO3 CD38 MAP3K5 F10 F2 NR3C2 CFTR ACE PTPN11 MAPK3 PIK3R1 GSR NOX4 EDNRA IL2 HDAC2 FABP1 JAK2 REN GAPDH
